Paper: PMC12501782
Source: Rummagene, which extracts columns of genes from supplementary tables. Genes are given as human symbols even where the study used another organism, and not in the table's order.

Column: zcaf034.nxml-Table_2-Helicase
Genes (11): BLM, DDX11, DNA2, HELB, HELQ, PIF1, RECQL, RECQL4, RECQL5, RTEL1, WRN
